Paper: PMC8758482
Gene lists read by software from the paper's tables and supplementary files (Rummagene). Names were converted to human gene symbols, whatever the organism studied; row order is not kept.

Column: 41380_2021_1271_MOESM1_ESM.docx-0-Gene
Caption: We were able to establish a genetic diagnosis in 92 cases (**1**)  Supplemental Material
Genes (6): CTSF, FUS, GRN, MAPT, TARDBP, TBK1
